Paper: PMC9590114
Gene lists read by software from the paper's tables and supplementary files (Rummagene). Names were converted to human gene symbols, whatever the organism studied; row order is not kept.

Column: 2495361.f1.docx-0-Gene_names
Caption: Table S1: 107 CAF-DEGs  Click here for additional data file
Genes (26): ACTA2, AKR1C4, ASPN, AXL, BCL6B, BIRC3, CAV1, CCDC3, CCDC80, CCL2, CD163, CD200, CD248, CD34, CD4, CD59, CD93, CEMIP, CHST4, COL1A1, COL1A2, COL4A1, COL4A2, COL5A1, COL5A2, COL6A3

Column: 2495361.f1.docx-0-Gene_names_1
Caption: Table S1: 107 CAF-DEGs  Click here for additional data file
Genes (26): ADGRG1, COMP, CREB3L1, CTHRC1, CTSK, CXCL12, CXCL14, CYP4F12, DDIT4, ECM1, EGR2, EHD2, EHD3, EMILIN1, ESAM, FGL2, FHOD1, FLNA, FRZB, GALNT18, HAND2, HEG1, HEYL, ITGA3, ITGA9, JCHAIN

Column: 2495361.f1.docx-0-Gene_names_2
Caption: Table S1: 107 CAF-DEGs  Click here for additional data file
Genes (25): JAG2, JUNB, LAMB1, LBH, LTBP2, LTBP4, LUM, LZTS1, MAP1B, MCAM, MFAP4, MFGE8, MMP14, MS4A6A, MS4A7, NGFR, NOTCH3, OLFML2A, OLFML2B, OLFML3, PALD1, PAMR1, PAPLN, PCDH12, PDGFRA

Column: 2495361.f1.docx-0-Gene_names_3
Caption: Table S1: 107 CAF-DEGs  Click here for additional data file
Genes (26): CAVIN1, PECAM1, PLAU, PODN, POSTN, PRELP, PREX1, PTGIS, SFRP4, SFRP5, SH2D3C, SMOC2, SOCS3, SPARC, SRGN, SRPX, SULF1, TACSTD2, TBX2, TF, TMEM119, TPM4, TUBA1A, UNC5B, VCAN, VIM

Column: JO2022-2495361.nxml--Gene
Caption: 2. After multivariate Cox analysis, 5 genes appeared in multivariate Cox analysis (Figure 4(b), **Table 3**  Multivariate cox regression analysis resultsACTA2IGJCTHRC1CXCL12LAMB1
Genes (5): ACTA2, CTHRC1, CXCL12, GAPDH, JCHAIN

Column: JO2022-2495361.nxml--Id
Caption: 2. After multivariate Cox analysis, 5 genes appeared in multivariate Cox analysis (Figure 4(b), **Table 3**  Multivariate cox regression analysis resultsACTA2IGJCTHRC1CXCL12LAMB1
Genes (5): ACTA2, CTHRC1, CXCL12, JCHAIN, LAMB1
